Paper: PMC12381176
Source: Rummagene, which extracts columns of genes from supplementary tables. Genes are given as human symbols even where the study used another organism, and not in the table's order.

Column: 41598_2025_15765_MOESM2_ESM.xlsx-Table_S1-Table_S1_98_PFOS-related_DEGs
Genes (98): IDO1, ALK, CDK5, TPM4, MACIR, CA2, GLO1, KMT2C, ACACB, RPS6KA6, DUSP3, UCHL1, CACNA1B, CCND1, TDO2, TGFBR2, ALOX15, ACTB, AJUBA, CYP26B1, ADORA2B, KRT17, TPM1, HIF1A, HMGB1, TRPM8, TOP2A, MMP8, FAT4, HDAC5, NTRK3, CBX4, BRDT, PFN1, NOTCH1, AKAP13, MET, SCN4A, SLC2A1, CYP26A1, PTGS2, TPM2, PSMB2, CDK2, AURKB, HMGN5, ENPP1, CSNK2B, PTGER2, EPHB2, DPP9, HPGD, BLM, MAD2L1, CCNE1, TYMP, CNR1, AR, PTGS1, CALR, IRAK1, PLAU, NR3C2, ENO1, TAGLN, CXCL2, SNAI2, TNXB, CDK1, METAP2, FPR2, AQP3, PSME1, HSPA5, FKBP1A, PIK3R1, CFL1, CDC25C, PSME2, CHRNA1, LOXL2, PLA2G2A, CLIC1, S1PR5, PLCE1, NOS2, CD38, CACNA1H, AVPR1B, BAX, NOX1, CDH13, ADH1B, MAP4K4, SLC39A6, KIF11, TYMS, MMP14
